Paper: PMC5002111
Gene lists read by software from the paper's tables and supplementary files (Rummagene). Names were converted to human gene symbols, whatever the organism studied; row order is not kept.

Column: 12913_2016_Article_1706.nxml--Unnamed_0
Caption: interval [CI]: 0.060–0.066, CFI = 0.921, TLI = 0.912, χ2 = 2317.67, df = 81**5**  Correlation between the 10 latent factors in the Norwegian NHSOPSC measured with Mplus (n = 347). All p-values < 0.001F1F2F3F4F5F6F7F8F9F10
Genes (8): F8 F9 ATP5PF F3 F2 F7 F10 F5
